Gene lists read by software from the paper's tables and supplementary files (Rummagene). Names were converted to human gene symbols, whatever the organism studied; row order is not kept.

Genes (731): AARSD1 ABHD14B ABL1 ACE2 ACP6 ACVRL1 ADA ADAM15 ADAMTS13 ADGRB3 ADGRE2 ADGRG1 ADGRG2 ADM AGR2 AGR3 AGRP AHCY AIFM1 AKT1S1 ALDH1A1 ALDH3A1 AMBP AMIGO2 AMN ANGPT1 ANGPT2 ANGPTL1 ANGPTL7 ANXA1 ANXA10 ANXA11 ANXA4 AOC1 APBB1IP APEX1 APLP1 AREG ARG1 ARHGAP1 ARHGEF12 ARNT ARSB ARTN ASAH2 ASGR1 ATG4A ATP6AP2 ATP6V1F AXIN1 BACH1 BAG6 BAMBI BANK1 BCAN BCL2L11 BCR BGN BID BIRC2 BOC BST2 BTC BTN3A2 CA12 CA13 CA14 CA5A CA9 CADM3 CALCA CALR CAMKK1 CANT1 CAPG CARHSP1 CBL CCDC80 CCL11 CCL13 CCL17 CCL19 CCL2 CCL20 CCL23 CCL25 CCL27 CCL28 CCL3 CCL4 CCL7 CCL8 CCN1 CD160 CD164 CD1C CD200 CD200R1 CD207 CD244 CD27 CD274 CD28 CD2AP CD300C CD300LF CD302 CD33 CD38 CD4 CD40 CD40LG CD48 CD5 CD6 CD63 CD70 CD79B CD83 CD84 CD8A CDCP1 CDH15 CDH17 CDH2 CDH3 CDH6 CDHR5 CDKN1A CDNF CDSN CEACAM1 CEACAM3 CEACAM5 CEACAM8 CERT1 CES2 CETN2 CFC1 CHRDL2 CKAP4 CLEC10A CLEC1A CLEC1B CLEC4A CLEC4C CLEC4D CLEC4G CLEC5A CLEC6A CLEC7A CLMP CLSPN CLSTN1 CLSTN2 CLSTN3 CLUL1 CNTN2 CNTN5 CNTNAP2 COL4A1 COMT CPA2 CPE CPM CPXM1 CRADD CRH CRIP2 CRIPTO CRISP2 CRKL CRNN CRTAM CRX CSF1 CSF2RA CSNK1D CST5 CTF1 CTRC CTSC CTSH CTSL CTSO CTSS CTSV CX3CL1 CXADR CXCL1 CXCL10 CXCL11 CXCL12 CXCL13 CXCL5 CXCL6 CXCL8 CXCL9 DAB2 DAPP1 DCBLD2 DCN DCTN1 DCTN2 DDAH1 DDC DDR1 DECR1 DEFB4A DFFA DGKZ DIABLO DKKL1 DLL1 DNAJB1 DNER DPEP1 DPEP2 DPP10 DPP6 DPP7 DRAXIN DSG3 DSG4 DUSP3 ECE1 EDA2R EDAR EDIL3 EFNA4 EGF EGFL7 EGLN1 EIF4B EIF4G1 EIF5A ENAH ENO2 ENPP7 ENTPD2 ENTPD5 ENTPD6 EPHA10 EPHA2 EPHB6 EPO ERBB2 ERBB3 ERBB4 ERBIN EREG ESM1 EZR FABP2 FABP9 FADD FAM3B FAM3C FASLG FBP1 FCAR FCRL1 FCRL3 FCRL6 FCRLB FES FGF19 FGF2 FGFBP1 FGFR2 FGR FHIT FKBP1B FKBP4 FKBP5 FKBP7 FLI1 FLRT2 FLT4 FOLR1 FOLR3 FOSB FOXO1 FRZB FURIN FUT8 FXYD5 GAL GALNT10 GALNT2 GALNT3 GBP2 GCG GCNT1 GDNF GFRA2 GFRA3 GGT5 GH2 GHRL GKN1 GLB1 GLO1 GLRX GPC1 GPC5 GPNMB GRAP2 GSAP GSTP1 GZMA GZMB GZMH HAGH HAO1 HAVCR1 HCLS1 HDGF HEXIM1 HGF HMOX1 HMOX2 HNMT HPGDS HS3ST3B1 HS6ST1 HSD11B1 HSP90B1 ICA1 ICOSLG IDUA IFI30 IFNG IFNGR1 IFNL1 IFNLR1 IGF1R IGFBPL1 IGSF3 IKBKG IKZF2 IL10 IL10RB IL12B IL12RB1 IL13 IL15 IL16 IL17A IL17C IL17D IL17RB IL18 IL1RN IL2 IL20RA IL27 IL2RB IL32 IL33 IL36R IL3RA IL4 IL4R IL5 IL6 IL7 ILKAP IMPA1 ING1 INPPL1 IQGAP2 IRAG2 IRAK1 IRAK4 IRF9 ISLR2 ITGA11 ITGA6 ITGAV ITGB1BP1 ITGB1BP2 ITGB5 ITGB6 ITGB7 ITM2A JAM2 JUN KAZALD1 KIFBP KIR2DL3 KIR3DL1 KIRREL2 KITLG KLB KLK10 KLK11 KLK12 KLK13 KLRD1 KPNA1 KRT19 KYAT1 KYNU LAG3 LAIR2 LAMP3 LAT LAT2 LAYN LEP LEPR LGALS7 LHB LIF LIFR LILRA5 LILRB4 LPL LRIG1 LRP1 LRP11 LRRN1 LTA LTA4H LTBP3 LXN LY75 LY9 LYAR LYN LYPD1 LYPD3 MAD1L1 MAEA MAGED1 MANF MAP2K6 MAP4K5 MAPT MARCO MASP1 MATN3 MAX MCFD2 MDGA1 MEP1B MERTK METAP1 METAP1D METRNL MGMT MIA MILR1 MMP10 MMP12 MMP7 MOG MRC2 MSLN MSR1 MVK NAA10 NAAA NADK NBL1 NBN NCAN NCF2 NCLN NCR1 NDRG1 NECTIN2 NECTIN4 NEFL NF2 NFATC1 NFATC3 NFKBIE NGF NINJ1 NMNAT1 NOMO1 NOS3 NPDC1 NPM1 NPPB NPPC NPTXR NQO2 NRP2 NRTN NTF3 NTF4 NTRK2 NTRK3 NUB1 NUCB2 NXPH1 OMG OPTC OSM PADI2 PAEP PAG1 PAK4 PAPPA PARP1 PCDH17 PDCD1 PDCD1LG2 PDGFC PDGFRA PDP1 PFDN2 PFKM PGF PHOSPHO1 PIK3AP1 PILRB PLA2G10 PLIN1 PLXDC1 PLXNA4 PLXNB1 PLXNB3 PMVK PODXL PODXL2 PON2 PPM1B PPP1R2 PPP1R9B PPP3R1 PPY PRDX1 PRDX3 PRDX5 PRDX6 PREB PRELP PRKAB1 PRKCQ PRKRA PROK1 PRSS27 PRSS8 PRTFDC1 PRTG PSG1 PSIP1 PSMA1 PSME1 PTH1R PTK7 PTN PTPN1 PTPRJ PTS PTX3 PVALB PVR PXN QDPR RARRES1 RASA1 RASSF2 RBKS RCOR1 REG4 REN RET RGMA RGMB RGS8 RIGI RNASE3 RNF31 ROBO2 ROR1 RPS6KB1 RRM2B RSPO1 RSPO3 RTN4R S100A11 S100A12 S100A4 S100P SCAMP3 SCARA5 SCARB2 SCARF2 SDC1 SDC4 SELPLG SEMA3F SEMA4C SERPINA12 SERPINA9 SERPINB6 SERPINB8 SEZ6L SEZ6L2 SFRP1 SH2B3 SH2D1A SIGLEC1 SIGLEC10 SIGLEC6 SIGLEC7 SIRT2 SIRT5 SIT1 SKAP1 SLAMF1 SLAMF7 SLAMF8 SLITRK2 SLITRK6 SMAD1 SMOC1 SMOC2 SMPD1 SNAP23 SNCG SOD2 SORCS2 SORT1 SOST SPARC SPOCK1 SPON2 SPRY2 SRC SRP14 SRPK2 SSC4D ST3GAL1 STAMBP STC1 STK4 STX16 STX6 STX8 STXBP3 SULT1A1 SULT2A1 SUMF2 TACC3 TACSTD2 TAFA5 TANK TBCB TCL1A TCL1B TDRKH TEK TF TFF2 TFPI2 TGFA TGFBR2 TGM2 THBS2 THOP1 THPO TIGAR TINAGL1 TLR3 TMPRSS15 TMPRSS5 TNF TNFRSF10A TNFRSF10B TNFRSF11A TNFRSF11B TNFRSF12A TNFRSF13B TNFRSF13C TNFRSF19 TNFRSF21 TNFRSF4 TNFRSF6B TNFRSF9 TNFSF10 TNFSF11 TNFSF12 TNFSF13 TNFSF14 TNNI3 TNR TOP2B TP53 TPPP3 TPSAB1 TRAF2 TREM1 TRIM21 TRIM5 TSHB TSLP TXLNA TXNDC5 TYMP TYRO3 UBE2F UNC5C USP8 VAMP5 VASH1 VCAN VEGFA VEGFD VIM VSIG2 VSTM1 VWC2 WAS WASF1 WASF3 WFDC2 WFIKKN1 WIF1 WNT9A WWP2 XCL1 XPNPEP2 YES1 ZBTB16 ZBTB17
Column: 40478_2025_2168_MOESM3_ESM.xlsx-Sheet1-Supplementary_Table_1_List_of_proteins_measured_in_each_sample; 40478_2025_2168_MOESM4_ESM.xlsx-Sheet1-Supplementary_Table_3_Differential_expression_analysis_results

Genes (791): AARSD1 ABHD14B ABL1 ACE2 ACP6 ACVRL1 ADA ADAM15 ADAM22 ADAM23 ADAM8 ADAMTS13 ADAMTS15 ADGRB3 ADGRE2 ADGRG1 ADGRG2 ADM AGER AGR2 AGR3 AGRP AHCY AIFM1 AKT1S1 ALDH1A1 ALDH3A1 AMBP AMIGO2 AMN ANGPT1 ANGPT2 ANGPTL1 ANGPTL7 ANXA1 ANXA10 ANXA11 ANXA4 AOC1 APBB1IP APEX1 APLP1 AREG ARG1 ARHGAP1 ARHGEF12 ARNT ARSB ARTN ASAH2 ASGR1 ATG4A ATP6AP2 ATP6V1F AXIN1 BACH1 BAG6 BAMBI BANK1 BCAN BCL2L11 BCR BGN BID BIRC2 BMP4 BMP6 BOC BST2 BTC BTN3A2 CA12 CA13 CA14 CA5A CA9 CADM3 CALCA CALR CAMKK1 CANT1 CAPG CARHSP1 CASP8 CBL CBLIF CCDC80 CCL11 CCL13 CCL17 CCL19 CCL2 CCL20 CCL23 CCL25 CCL27 CCL28 CCL3 CCL4 CCL7 CCL8 CCN1 CCN4 CD160 CD164 CD1C CD200 CD200R1 CD207 CD244 CD27 CD274 CD28 CD2AP CD300C CD300LF CD302 CD33 CD38 CD4 CD40 CD40LG CD48 CD5 CD6 CD63 CD70 CD79B CD83 CD84 CD8A CDCP1 CDH15 CDH17 CDH2 CDH3 CDH6 CDHR5 CDKN1A CDNF CDSN CEACAM1 CEACAM3 CEACAM5 CEACAM8 CERT1 CES2 CETN2 CFC1 CHRDL2 CKAP4 CLEC10A CLEC1A CLEC1B CLEC4A CLEC4C CLEC4D CLEC4G CLEC5A CLEC6A CLEC7A CLMP CLSPN CLSTN1 CLSTN2 CLSTN3 CLUL1 CNTN2 CNTN5 CNTNAP2 COL4A1 COMT CPA2 CPE CPM CPXM1 CRADD CRH CRIP2 CRIPTO CRISP2 CRKL CRNN CRTAM CRX CSF1 CSF2RA CSF3 CSNK1D CST5 CTF1 CTRC CTSC CTSH CTSL CTSO CTSS CTSV CX3CL1 CXADR CXCL1 CXCL10 CXCL11 CXCL12 CXCL13 CXCL17 CXCL5 CXCL6 CXCL8 CXCL9 DAB2 DAPP1 DCBLD2 DCN DCTN1 DCTN2 DDAH1 DDC DDR1 DECR1 DFFA DGKZ DIABLO DKK1 DKK4 DKKL1 DLL1 DNAJB1 DNER DPEP1 DPEP2 DPP10 DPP6 DPP7 DRAXIN DSG3 DSG4 DUSP3 ECE1 EDA2R EDAR EDIL3 EFNA4 EGF EGFL7 EGLN1 EIF4B EIF4EBP1 EIF4G1 EIF5A ENAH ENO2 ENPP7 ENTPD2 ENTPD5 ENTPD6 EPHA10 EPHA2 EPHB6 EPO ERBB2 ERBB3 ERBB4 ERBIN EREG ESM1 EZR F2R F3 FABP2 FABP6 FABP9 FADD FAM3B FAM3C FASLG FBP1 FCAR FCGR2B FCRL1 FCRL2 FCRL3 FCRL6 FCRLB FES FGF19 FGF2 FGF21 FGF23 FGF5 FGFBP1 FGFR2 FGR FHIT FKBP1B FKBP4 FKBP5 FKBP7 FLI1 FLRT2 FLT3LG FLT4 FOLR1 FOLR3 FOSB FOXO1 FRZB FST FURIN FUT8 FXYD5 GAL GALNT10 GALNT2 GALNT3 GBP2 GCG GCNT1 GDF2 GDNF GFRA1 GFRA2 GFRA3 GGT5 GH1 GH2 GHRL GKN1 GLB1 GLO1 GLRX GPC1 GPC5 GPNMB GRAP2 GSAP GSTP1 GZMA GZMB GZMH HAGH HAO1 HAVCR1 HBEGF HCLS1 HDGF HEXIM1 HGF HMOX1 HMOX2 HNMT HPGDS HS3ST3B1 HS6ST1 HSD11B1 HSP90B1 HSPB1 ICA1 ICOSLG IDUA IFI30 IFNG IFNGR1 IFNL1 IFNLR1 IGF1R IGFBPL1 IGSF3 IKBKG IKZF2 IL10 IL10RA IL10RB IL12B IL12RB1 IL13 IL15 IL15RA IL16 IL17A IL17C IL17D IL17RB IL18 IL18R1 IL1A IL1RN IL2 IL20 IL20RA IL22RA1 IL24 IL2RB IL32 IL33 IL36R IL3RA IL4 IL4R IL5 IL5RA IL6 IL7 ILKAP IMPA1 ING1 INPPL1 IQGAP2 IRAG2 IRAK1 IRAK4 IRF9 ISLR2 ITGA11 ITGA6 ITGAV ITGB1BP1 ITGB1BP2 ITGB5 ITGB6 ITGB7 ITM2A JAM2 JUN KAZALD1 KDR KIFBP KIR2DL3 KIR3DL1 KIRREL2 KITLG KLB KLK10 KLK11 KLK12 KLK13 KLK14 KLK8 KLRD1 KPNA1 KRT19 KYAT1 KYNU LAG3 LAIR2 LAMP3 LAT LAT2 LAYN LEP LEPR LGALS1 LGALS8 LGALS9 LHB LIF LIFR LILRA5 LILRB4 LPL LRIG1 LRP1 LRP11 LRPAP1 LRRN1 LTA LTA4H LTBP3 LXN LY75 LY9 LYAR LYN LYPD1 LYPD3 MAD1L1 MAEA MAGED1 MANF MAP2K6 MAP4K5 MAPT MARCO MASP1 MATN3 MAX MCFD2 MDGA1 MDK MEP1B MERTK METAP1 METAP1D METAP2 METRNL MGMT MIA MILR1 MME MMP1 MMP10 MMP12 MMP7 MOG MRC2 MSLN MSR1 MSTN MUC16 MVK NAA10 NAAA NADK NBL1 NBN NCAN NCF2 NCLN NCR1 NDRG1 NECTIN2 NECTIN4 NEFL NF2 NFATC1 NFATC3 NFKBIE NGF NINJ1 NMNAT1 NOMO1 NOS3 NPDC1 NPM1 NPPB NPPC NPTXR NQO2 NRCAM NRP2 NRTN NT5E NTF3 NTF4 NTRK2 NTRK3 NUB1 NUCB2 NXPH1 OLR1 OMG OPTC OSCAR OSM PADI2 PAEP PAG1 PAK4 PAPPA PARP1 PCDH17 PDCD1 PDCD1LG2 PDGFB PDGFC PDGFRA PDP1 PFDN2 PFKM PGF PHOSPHO1 PIGR PIK3AP1 PILRB PLA2G10 PLAU PLIN1 PLXDC1 PLXNA4 PLXNB1 PLXNB3 PMVK PODXL PODXL2 PON2 PPM1B PPP1R2 PPP1R9B PPP3R1 PPY PRDX1 PRDX3 PRDX5 PRDX6 PREB PRELP PRKAB1 PRKCQ PRKRA PROK1 PRSS27 PRSS8 PRTFDC1 PRTG PSG1 PSIP1 PSMA1 PSME1 PTH1R PTK7 PTN PTPN1 PTPRJ PTS PTX3 PVALB PVR PXN QDPR RARRES1 RASA1 RASSF2 RBKS RCOR1 REG4 REN RET RGMA RGMB RGS8 RIGI RNASE3 RNF31 ROBO2 ROR1 RPS6KB1 RRM2B RSPO1 RSPO3 RTN4R S100A11 S100A12 S100A4 S100P SCAMP3 SCARA5 SCARB2 SCARF2 SDC1 SDC4 SELPLG SEMA3F SEMA4C SERPINA12 SERPINA9 SERPINB6 SERPINB8 SEZ6L SEZ6L2 SFRP1 SH2B3 SH2D1A SIGLEC1 SIGLEC10 SIGLEC6 SIGLEC7 SIGLEC9 SIRT2 SIRT5 SIT1 SKAP1 SLAMF1 SLAMF7 SLAMF8 SLITRK2 SLITRK6 SMAD1 SMAD5 SMOC1 SMOC2 SMPD1 SNAP23 SNCG SOD2 SORCS2 SORT1 SOST SPARC SPOCK1 SPON2 SPRY2 SRC SRP14 SRPK2 SSC4D ST3GAL1 STAMBP STC1 STK4 STX16 STX6 STX8 STXBP3 SULT1A1 SULT2A1 SUMF2 TACC3 TACSTD2 TAFA5 TANK TBCB TCL1A TCL1B TDRKH TEK TFF2 TFPI2 TGFA TGFB1 TGFBR2 TGM2 THBD THBS2 THOP1 THPO THY1 TIGAR TINAGL1 TLR3 TMPRSS15 TMPRSS5 TNF TNFRSF10A TNFRSF10B TNFRSF11A TNFRSF11B TNFRSF12A TNFRSF13B TNFRSF13C TNFRSF19 TNFRSF21 TNFRSF4 TNFRSF6B TNFRSF9 TNFSF10 TNFSF11 TNFSF12 TNFSF13 TNFSF14 TNNI3 TNR TOP2B TP53 TPPP3 TPSAB1 TRAF2 TREM1 TRIM21 TRIM5 TSHB TSLP TXLNA TXNDC5 TYMP TYRO3 UBE2F ULBP2 UNC5C USP8 VAMP5 VASH1 VCAN VEGFA VEGFD VIM VSIG2 VSTM1 VWC2 WAS WASF1 WASF3 WFDC2 WFIKKN1 WIF1 WNT9A WWP2 XCL1 XPNPEP2 YES1 ZBTB16 ZBTB17
Column: 40478_2025_2168_MOESM3_ESM.xlsx-Sheet1-Unnamed_3; 40478_2025_2168_MOESM4_ESM.xlsx-Sheet1-Unnamed_2

Genes (20): APEX1 ARHGEF12 CAMKK1 CCDC80 EIF4G1 FKBP4 FOSB GPC5 HDGF HEXIM1 MAPT METAP1D NEFL PAG1 PARP1 PPP3R1 PRDX3 PSIP1 THOP1 WASF1
Column: 40478_2025_2168_MOESM5_ESM.docx-0-Protein; 40478_2025_2168_MOESM6_ESM.docx-0-Protein

Paper: PMC12781450
